Source: Rummagene, which extracts columns of genes from supplementary tables. Genes are given as human symbols even where the study used another organism, and not in the table's order.

Genes (14): CCL2, CCL5, CXCL10, EGF, IFNA1, IL13, IL17A, IL1B, IL2, IL4, IL5, IL6, TNF, VEGFA
Column: JOR-44-0-s001.docx-1-

Paper: PMC13679882
